Paper: PMC11298087
Gene lists read by software from the paper's tables and supplementary files (Rummagene). Names were converted to human gene symbols, whatever the organism studied; row order is not kept.

Column: 12931_2024_2928_MOESM3_ESM.xlsx-Sheet1-807_common_elements_in_WGCNA_and_DEG
Genes (752): ABCC9, ABCE1, ABRAXAS2, ACACA, ACADL, ACE2, ACER3, ACP3, ACSL1, ACSL4, ACSM3, ADAM9, ADAMTS9, ADGRL4, ADRB1, AGER, AGL, AGPS, AHI1, AIDA, AKAP9, ALCAM, ALDH1L2, ALMS1, ANGPT1, ANGPT2, ANGPTL1, ANK2, ANKRD1, ANKRD12, ANKRD28, ANKRD36, ANKRD36B, ANKRD36C, ANKRD50, ANO1, AOC3, AOX1, AP3B1, APC, AQP9, ARF5, ARG1, ARHGAP21, ARHGAP42, ARID4A, ARMC8, ARRDC2, ARRDC4, ASCC3, ASPH, ATAD2, ATP13A3, ATP2C1, ATP6V1A, ATP6V1C1, ATP6V1D, ATP8B4, ATR, ATRX, AZI2, B3GNT5, B4GAT1, BACH1, BANK1, BAZ1A, BAZ2B, BBOF1, BCAT1, BCLAF1, BIRC3, BLTP1, BLTP3B, BLZF1, BMAL2, BOD1L1, BRCC3, BROX, BRWD3, BTNL9, BZW1, C12orf57, C5, CA4, CACNG4, CADPS2, CALD1, CALU, CAMK2N1, CAND1, CATSPERB, CBX7, CCDC102B, CCDC14, CCDC141, CCDC18, CCDC59, CCDC80, CCDC88A, CCL20, CCL5, CCP110, CCT5, CD163, CD27, CD38, CD3D, CD3E, CD52, CD82, CD8A, CDC42BPA, CDC5L, CEP152, CEP170, CEP290, CEP295, CEP350, CEP97, CFH, CFHR1, CFI, CHD1, CHD9, CHML, CHORDC1, CHUK, CIRSR, CKAP2, CKAP5, CLDN1, CLEC3B, CLEC4D, CLIC2, CLIC3, CLOCK, CLTC, CNTLN, CNTRL, COBLL1, COL6A3, COMMD6, COPB1, COPB2, COPS2, COPS4, CORO1A, COX4I2, COX7A1, CP, CPAP, CPLANE1, CR1, CRIP2, CRISP3, CRYBG1, CRYBG3, CST7, CTR9, CTSL, CTSW, CUL2, CWC22, CXCL8, CYBB, CYP1B1, DCLK1, DDX1, DDX10, DDX18, DDX21, DDX3X, DDX52, DDX60L, DENND1B, DENND2C, DEPP1, DHX29, DHX36, DHX9, DIAPH2, DICER1, DIS3, DLD, DLL4, DMXL1, DMXL2, DNAJC10, DNAJC13, DNAJC2, DNAJC21, DNAJC3, DNASE1L3, DNM1L, DNTTIP2, DOCK10, DOCK11, DOCK5, DPP4, DSC2, DSE, DSG2, DST, ECHDC1, ECPAS, ECRG4, EDN1, EEA1, EEIG2, EFL1, EHF, EIF2AK3, EIF2S1, EIF2S2, EIF3A, EIF5, EIF5B, ELAPOR2, ELL2, EMP1, ENTREP1, EPB41L3, EPRS1, EPS8, ERAP2, ERCC6L2, ERI2, ESF1, ETFDH, EVI5, F5, FAM135A, FAM151B, FAM167A, FAM171B, FAM184A, FAM91A1, FAP, FAR2, FAT1, FBN1, FBXO30, FCER1A, FCHO2, FER, FERRY3, FGD4, FGF7, FGFBP2, FGFR4, FIBIN, FILIP1L, FKBP14, FMN1, FMNL2, FMO5, FNBP1L, FOXF1, FREM2, FRK, FRMD4B, FRS2, G2E3, GALNT1, GALNT7, GAPT, GAS2L3, GASK1B, GBE1, GCC2, GCNT2, GDPD3, GEN1, GFPT1, GGTLC1, GNL2, GNL3, GNLY, GOLGA4, GOLGA5, GOLGB1, GOLIM4, GPD2, GPER1, GPR146, GPSM2, GRAMD2A, GRAP, GRIA1, GSTM5, GTF2H1, GTF3C3, GZMA, GZMK, H2AC20, H2BC4, H3C11, H4C3, H4C5, HCST, HEATR1, HEY1, HEY2, HIF1A, HIF3A, HIGD1B, HIGD2A, HINT2, HIPK3, HLTF, HMGCR, HMGCS2, HOOK1, HOOK3, HOXA4, HP, HPR, HSD17B4, HSP90AA1, HSPA13, HSPA4L, HSPA5, HSPA9, HSPD1, HSPH1, IBTK, ICAM2, ICE1, IDE, IDH1, IFI16, IFI27, IFRD1, IFT74, IGF1, IL13RA2, IL1R2, IL2RB, IL32, IMPA1, IPO7, IQCB1, IQGAP1, IQGAP2, IRAK3, ITGA2, ITGA3, ITGAV, ITGB6, ITM2A, ITPR2, ITSN1, IVNS1ABP, IWS1, JMJD1C, JUND, KIAA0825, KIF16B, KIF21A, KIF2A, KIF5B, KLHL4, KLK11, KLRF1, KMO, KNSTRN, KPNA2, KPNA3, KPNA4, KRR1, KTN1, KYNU, LACC1, LAMA2, LARP7, LBH, LGR5, LIPN, LPAR3, LRPPRC, LRRC17, LRRC32, LRRCC1, LRRK2, LRRN4, LTBP3, LTN1, LTV1, LYRM2, LYSMD3, MACC1, MAL, MAP1B, MAP7D3, MAPK6, MASTL, MCM8, MCTP1, MDM2, ME1, MECOM, MET, MFNG, MIER3, MIOS, MIS18BP1, MKNK2, MMP8, MMRN1, MMUT, MNS1, MOSPD2, MPDZ, MRC1, MRI1, MRPL11, MS4A15, MSANTD4, MTHFD2, MTMR2, MTREX, MTUS1, MYCBP2, MYO5A, MYO9A, MYOF, MYOZ1, MYRF, N4BP2, NAA15, NAMPT, NAPG, NARS1, NBEA, NBN, NDRG4, NDUFA3, NEXN, NFXL1, NHERF2, NIN, NKG7, NLGN1, NLN, NLRC4, NLRP3, NOC3L, NOL8, NOP58, NR1D2, NRDC, NRIP1, NRN1, NSF, NSRP1, NUCB2, NUCLEOLIN, NUDT12, NXF3, ODF2L, OPA1, OSBPL11, OSBPL8, PBDC1, PBRM1, PCM1, PDE1A, PDGFD, PGGHG, PGM3, PHF1, PHF20L1, PHF3, PHKB, PI15, PIBF1, PIK3C2A, PIK3CB, PIK3IP1, PIP5K1B, PJA2, PKHD1L1, PKP2, PLA2G2A, PLA2G4A, PLA2G7, PLAC8, PLEKHB1, PLIN2, PLLP, PLS1, PLS3, PNPLA8, POLD3, POLK, POLR2B, POSTN, PPIG, PPIP5K2, PPP1R12A, PPP2R3C, PRDX5, PRF1, PRPF18, PRPF40A, PRR5L, PSMD1, PSMD14, PSME4, PSTPIP2, PTCH1, PTGS2, PTPN13, PTPRCAP, PUM3, PUS7L, PYROXD1, QSER1, R3HCC1L, RAB27B, RAB3GAP2, RAD50, RAI14, RAMP2, RAMP3, RANBP6, RAP1GDS1, RARRES2, RASEF, RASGEF1B, RASGRP3, RB1CC1, RBBP8, RBM41, RBPJ, RDX, RECQL, RFC1, RIOK1, RIOK2, RIOK3, RNF19A, RNF6, ROCK1, ROCK2, RORC, ROS1, RPAP3, RPGR, RRM1, RSL1D1, RSPO3, RSRC1, S100A3, S100A4, SAMD9, SAMD9L, SAMSN1, SCAF11, SCGB3A1, SCN1A, SCN4B, SCYL2, SDAD1, SEC24D, SECISBP2L, SELE, SELENOM, SERPINE2, SERTM1, SESTD1, SETX, SGMS2, SH2D1B, SH2D3C, SHISA3, SHOC2, SHTN1, SIGIRR, SKIC3, SKIL, SLC10A5, SLC16A1, SLC16A6, SLC1A3, SLC41A2, SLC4A1AP, SLC5A8, SLC5A9, SLC6A14, SLC7A11, SLC7A2, SLK, SLMAP, SLTM, SLU7, SMAD6, SMARCAD1, SMC3, SMC4, SMC5, SMC6, SMG1, SNX2, SOCS4, SOSTDC1, SP100, SPARCL1, SPART, SPICE1, SPOCK2, SQLE, SRBD1, SREK1, SREK1IP1, SRFBP1, SRP72, SRPK1, SSX2IP, ST6GALNAC6, STAG2, STEAP1, STK32A, STK38L, SUCLA2, SULF1, SUPT16H, SWAP70, TAF1B, TANK, TAOK3, TARS1, TASOR2, TAX1BP1, TBC1D15, TBK1, TBX2, TBX4, TCF21, TDO2, TECR, TET2, TFEC, TFRC, THOC2, TIE1, TIGAR, TLE5, TLR1, TLR2, TMEM100, TMEM109, TMEM130, TMEM144, TMEM178A, TMEM204, TMF1, TNFAIP6, TNFSF13B, TNIP3, TNNC1, TOP1, TOP2B, TOPBP1, TPPP3, TPR, TRIP11, TRIP12, TRMT112, TRPS1, TSHZ2, TSPAN18, TTC21B, TTC3, TTN, TUT7, TWF1, TXLNG, TXNRD1, UBA6, UBR3, UBR5, UBXN4, UFL1, UGGT2, UGP2, UPF2, UPF3B, UPK3B, USO1, USP15, USP16, USP32, USP34, USP47, USP8, UTP20, UTRN, VCAN, VEPH1, VIPR1, VNN1, VPS13C, VPS41, VRK2, VSIG1, WASHC4, WASHC5, WBP4, WDR3, WDR43, WDR75, WFS1, WNT7A, WRN, XCL1, XRCC4, XRN1, YOD1, ZBTB35, ZC3H13, ZC3H15, ZFX, ZFYVE16, ZNF100, ZNF146, ZNF148, ZNF175, ZNF189, ZNF260, ZNF267, ZNF277, ZNF28, ZNF292, ZNF33A, ZNF33B, ZNF350, ZNF354A, ZNF37A, ZNF385D, ZNF429, ZNF43, ZNF518A, ZNF614, ZNF615, ZNF654, ZNF675, ZNF724, ZNF761, ZNF844, ZNF845, ZNF91
